Gene lists read by software from the paper's tables and supplementary files (Rummagene). Names were converted to human gene symbols, whatever the organism studied; row order is not kept.

Genes (358): FBXO32, C1QTNF6, LRP1, SPAM1, N4BP3, SOS2, RIT1, ISG20, TMEM53, GAREM1, CREBRF, ATP9A, TSC22D3, ASNS, WASF2, SPMIP4, TMEM140, SPATA17, PCK2, CLDN7, CYP1A1, CYP4F3, POU2AF3, BMERB1, FGD3, CNTRL, MEGF9, IDI1, CHD2, KLHL24, PTPRB, CCDC28A, PKNOX2, TMEM187, EEIG1, SELENOP, IGFBP3, CEACAM21, NEU1, PAPLN, TBX3, POU2AF2, PCSK9, SYT1, DUSP10, GDPD1, ORAI3, SLC35D2, ZNF292, RILP, OR7G2, MXD3, ANK3, FOLR1, PLD1, DOP1B, TMEM37, SLC1A4, HERPUD1, EGR1, RIDA, CD86, OR9K2, PLEKHA6, ELF3, AFF1, RETREG1, NCOA3, BANP, SLFN5, SEMA6C, IRAG2, RIPK3, RHOU, CLDN8, LNX1, LURAP1L, COL2A1, MVK, PAIP2B, RASSF5, SULT2A1, ERBB3, MTHFR, HS1BP3, LDLR, SPRR1A, MR1, SLC2A12, ALPK1, PPP1R3B, MINDY1, ZNF552, LY96, SLC47A2, SC5D, STAT2, KDM5B, TOM1, CWH43, CD36, CASQ1, RFX5, GOLGB1, CCNG2, PBXIP1, ACP3, MXI1, BTN3A3, UBE2H, HDAC9, FANK1, OSBPL1A, GATA3, TTLL1, EFNA1, KLC4, CDA, BMF, TNFSF10, FOXQ1, MAF, DPH3, PUS10, SOX4, GSN, H2BC5, C14orf93, ST6GALNAC2, HECA, DDIT4, FNBP1L, FRAT1, DBP, CDKN1C, IFIH1, HMGCS1, SYNGR3, BCAS1, PSCA, GPNMB, CALHM3, TMPRSS5, GRAMD1C, STARD5, KIF3C, ZFYVE1, ACTA2, SPTBN2, AFAP1L2, RAB5B, ATP2B4, HES2, TMEM61, NOVA1, TTC21A, LZTS2, IFIT1, NATD1, ABHD3, DEPP1, SLC29A3, HMGCL, FTH1, TIMP2, UAP1L1, HSD17B7, MAP3K8, ATG14, DGKA, LTC4S, GABRE, LPAR5, LFNG, GRM7, SLC16A12, DSG3, YPEL3, MVP, ING4, OLFML2A, SLC17A5, SASH1, ICAM5, ISG15, LSS, PRODH, PPBP, BHLHE40, MAP1LC3B, TRANK1, MMP13, TUBA1A, FYB1, ATOSA, PCED1B, PELI1, ZBTB10, CLIC3, YPEL5, ACSS2, ANOS1, BAMBI, PRSS8, GOLPH3L, SWT1, SQLE, NANOS1, MYCL, NEDD9, SLC12A8, MX2, TRIM21, CITED2, ATG2A, KLF3, REL, RNF128, VASH2, NR4A3, PLAAT4, PIK3IP1, SYTL5, CBS, BTBD8, WBP2, GCLC, ULK1, JMY, PPP1R15A, HBP1, RTN4R, CCN5, NDRG4, SH3BP2, HBE1, UPK2, ULBP1, OPTN, SRGAP2, GPRC5C, OTUD1, IRF1, REEP4, POLD4, LPIN1, LMO4, VAV3, NMRK1, IL6R, MXD4, BLNK, SQSTM1, EVPLL, MYOG, TMPRSS7, SCD, TBC1D17, PDCD4, RNASE4, GRB7, SPSB3, SMIM14, BHLHE41, PROC, HMGCR, CLIP2, JUND, NDRG1, KRT15, RHBDL1, PNRC1, SLC39A2, MAFB, TESK2, CCL15, FAM114A1, CXXC5, NUPR1, OSCP1, FNIP1, SGPL1, EEF1A1, SEMA5A, RAB40B, RCSD1, SRGAP3, MPPED2, PINK1, CHRNB1, BTN3A2, CTDSP2, CASTOR1, CHAC1, BTG2, AHNAK2, RHBDL2, IFIT2, CFAP251, TLR3, BTN3A1, MARF1, OVGP1, CCKBR, TDRKH, CDC25C, ADAMTS16, RAB17, YPEL2, HPGD, STON1, IFI44, OASL, ATL1, CCL5, FAM171A2, INKA2, INSIG1, TRIM31, ALDOC, ABHD4, MSMO1, CDK19, TRIM2, DDIT3, CYRIA, CRYBG2, CLDN6, B3GALT4, CYP3A5, IFIT3, TRAPPC6A, PDE5A, TP53INP1, MAB21L3, DAPK2, ABTB1, AKR1C3, CAPNS2, MARCKS, PMM1, NCF2, LBH, MUC20, MTUS1, STK38, PARP14, ZSCAN2, SMPDL3A, BTG1, OAS2, AKR1C2, CD248, VTCN1, IL1RN, MMAB, EHF, P2RX7
Column: oncotarget-07-26374-s002.xlsx-Up-Gene_symbol
Caption: PathVisio [49]. The gene lists and the results of pathway analysis were shown in **Supplementary Files 1**

Genes (325): PDF, LYAR, SAMD1, UCK2, TRPM2, SOBP, ATAD2, MAP6D1, HPCAL1, LYSMD2, PRKAR2A, POLR1G, EXOSC3, ISG20L2, SPIN4, BAG2, PIGW, PHLDA2, NOL10, C11orf24, PDE12, SACS, SPATA33, GJB2, SLCO4A1, CHSY1, RBM14, FST, CHUK, NUP98, DTL, NOP2, FKBP5, TGM2, MYO19, PTX3, TMEM158, PNO1, B4GALT2, CLCN4, MPV17L2, SKP2, GEMIN4, MARS2, SPHK1, SRSF1, TRMT6, DDX21, NOC3L, SLC35G1, LRRC8B, FASTKD3, EXOSC9, GEMIN5, SLC25A15, PAK1IP1, CCDC86, PDCD11, TEX30, SLC25A22, TMEM64, PRR3, DHX33, MAT2A, ZNF239, ORC6, SLC1A3, AGPAT5, FEN1, PSMC3IP, MRM2, CCNE1, ACTR3B, PDXP, RANBP6, ZDHHC14, THBS1, TBC1D30, WDR76, POLR3H, TIMM8A, ODC1, JPH1, PHLDA1, TOE1, PER2, RRM2, PHF5A, DUSP4, POLR3K, PLEK2, PUS1, LONRF3, LETM1, ORAI1, SLC25A32, CARD14, TRIM14, RGS2, SLC25A33, NETO2, AK2, OTUD6B, ZNHIT2, BRIX1, MYBBP1A, EPHA2, NOL6, PDSS1, MCM4, TRA2B, PIGM, GALNT10, UNG, UTP20, SLC4A7, EPGN, BCL2, HIP1, CHAF1A, UBIAD1, FLAD1, SCML1, MCMBP, SRSF2, GFOD1, IL12A, ENTR1, AEN, OSBP2, GRPEL1, SLC7A6, ZIC5, NRG1, DNA2, SEMA3A, HMGA2, IL7R, PPAN, UTP4, CTU2, NIP7, XRCC2, TASOR2, PRPF4, CCNQ, KCTD12, MCM6, DSCC1, GINS1, MYBL1, CCN1, FAM216A, PNN, TXLNG, CDC25A, B4GALT6, CITED1, CHAC2, ZNF367, ATAD3B, HNRNPAB, TMPO, PVR, TSR1, PMS1, CDCA7, HYAL4, PUM3, SLC30A6, ALDH1B1, NMRK2, EXOSC2, ZNF365, METTL1, E2F8, ZNRF3, FKBP4, DHODH, YRDC, NFIX, USP1, CCNE2, DOK7, PGAM5, LRRC58, FBXO45, DONSON, PINX1, TIPIN, OXNAD1, LSM6, NXT1, PNPT1, HOOK1, UBE2G2, BEND3, DDX31, SMIM13, NOP56, FAM81A, GMPS, E2F5, NOLC1, EMC8, SPRED1, TMEM201, PPRC1, HHEX, UHRF1, RLIG1, ROR1, NAA15, TMEM70, STAMBPL1, WWTR1, MRPS17, MIX23, GSDMC, NRP1, NT5E, CARNMT1, EXO1, RIOK1, RPL9, MLKL, PDE9A, CDC45, MAK16, TAF1A, MSH6, FAM111B, SPAG1, ETV5, MFSD2A, NAA16, EXOSC4, CITED4, WDR43, PGLYRP2, RRP9, HSPA14, GPATCH4, RIOX1, DUSP6, WDR36, ABCF2, ADGRL1, TMEM51, CGAS, NR2C2AP, ZMYND19, PDGFC, FXN, CTPS1, ING2, MCM8, SERPIND1, NDUFAF4, DDIAS, POLR1B, POLR2D, RFWD3, RPL26, FJX1, F3, GNA12, RFC3, COA7, SNRPD1, NTF3, CHRNA5, RRS1, BCCIP, PXYLP1, SURF6, LRRC8C, MCM10, FOSL1, GINS2, RTKN2, ADAM19, TFPI2, E2F2, CDC42EP2, PLK3, SLC25A19, TTC13, ETV4, CAT, NOP16, RRP15, SF3A3, CHST11, ATAD5, POLR3G, PYCR3, LTV1, EFNB2, SLC19A1, DHRS13, XXYLT1, BRI3BP, TIMM17A, PCNA, DDAH1, SLBP, WDR3, RPL23, LCMT2, DEGS1, RRP12, AMER1, SERTAD4, URB2, NOL11, UTP15, TEAD4, SOCS4, SLC39A14, AMD1, UCHL5, ABCE1, MYEOV, CDC6
Column: oncotarget-07-26374-s003.xlsx-Down-Gene_symbol
Caption: RT-11**2**

Paper: PMC5041986
